Paper: PMC4866511
Source: Rummagene, which extracts columns of genes from supplementary tables. Genes are given as human symbols even where the study used another organism, and not in the table's order.

Column: v1.xml-Table_1-Gene_Symbol
Genes (16): AHI1, CADM1, CNTNAP2, GRIP1, NBEA, NLGN3, OXTR, REEP3, SHANK3, SLC6A3, SLC6A4, SLC9A6, SLC9A9, TSC1, TSC2, USP7
